Gene lists read by software from the paper's tables and supplementary files (Rummagene). Names were converted to human gene symbols, whatever the organism studied; row order is not kept.

Genes (14): ABI2 ANKRD1 APC CCN2 FGF9 GAPDH ITGB8 KRAS MYLK NCKAP1 PIP5K1C ROCK1 SSH1 YAP1
Column: cancers-13-00756.nxml--Gene
Caption: KAPA SYBR FAST qPCR kits (KAPA Biosystems, Roche, Basel, Switzerland, Cat#KK4601) and gene-specific primers (**Table 1**)  List of primers’ sequences used in mRNA qRT-PCRGAPDH18SrRNAYAP1TAZ (WWTR1)ANKRD1CTGFKRASPIP5K1CNCKAP1ITGB8SSH1ABI2ROCK1MYLKFGF9APCpri-miR-582

Paper: PMC7918774
